Gene lists read by software from the paper's tables and supplementary files (Rummagene). Names were converted to human gene symbols, whatever the organism studied; row order is not kept.

Genes (1745): ABHD11, ABHD16B, ACP4, ACTA1, ACTBL2, ACTL7A, ACTL7B, ACTL9, ACTRT2, ADAD2, ADCYAP1, ADM, ADM2, ADM5, ADRA2C, ADRB1, ADRB2, AGRP, AHSP, AJM1, AK2, ALKBH7, AMH, ANKRD61, ANKRD63, ANKRD65, ANKRD9, ANP32D, ANTKMT, APCS, APEX1, APOA1, APOA2, APOC2, APOF, APRT, AQP5, ARC, ARF6, ARL14, ARL16, ARL4A, ARL4C, ARL4D, ARMH2, ARMS2, ARSA, ART5, ASB6, ASCL2, ASCL4, ASPDH, ASPRV1, ATOH1, ATOH7, ATP5F1D, ATP5ME, ATP5MGL, ATP6V0B, ATXN3, ATXN7L3B, AURKAIP1, AURKC, AVP, AZU1, B3GALT6, B4GAT1, BACC1, BAK1, BANF1, BARX1, BGLAP, BHLHA15, BHLHA9, BHLHE23, BHLHE40, BLID, BLOC1S3, BLOC1S4, BOLA2, BOLA2B, BORCS6, BST2, BTBD6, BTG2, C10orf120, C10orf62, C10orf95, C11orf42, C11orf68, C11orf91, C12orf71, C16orf90, C17orf100, C19orf33, C19orf73, C19orf84, C1QA, C1QTNF12, C1QTNF8, C20orf141, C20orf202, C21orf140, C22orf15, C2CD4A, C2CD4B, C2CD4C, C2CD4D, C6orf120, C8G, C8orf48, CABS1, CALHM6, CALML3, CALML5, CALML6, CAPNS2, CAPZA3, CARD18, CARTPT, CAVIN3, CBLN3, CBR1, CBY3, CCDC166, CCDC177, CCDC182, CCDC184, CCDC185, CCDC188, CCDC54, CCDC70, CCDC71L, CCDC8, CCDC85B, CCER2, CCIN, CCL1, CCL11, CCL13, CCL18, CCL19, CCL2, CCL20, CCL21, CCL23, CCL27, CCL3, CCL3L3, CCL4, CCL4L2, CCL7, CCL8, CCN4, CCT8L2, CD14, CD1A, CD1C, CD1D, CD209, CD52, CD68, CDC50B, CDK2AP2, CDKN1C, CDKN2AIP, CDKN2D, CDRT15, CDRT15L2, CDT1, CEBPA, CEBPB, CEBPE, CEND1, CENPB, CER1, CETN1, CFAP126, CFAP184, CFD, CGB1, CGB2, CGB3, CGB5, CGB8, CH25H, CHCHD10, CHMP1B, CIMAP1A, CIMAP1B, CIMAP1C, CIMAP1D, CIMIP2A, CITED2, CITED4, CKS1B, CLDN17, CLDN22, CLDN23, CLDN24, CLDN25, CLDN3, CLDN6, CLDN7, CLDN8, CLDN9, CLDND2, CLEC11A, CLEC14A, CLEC2D, CLEC4G, CLEC4M, CLIC3, CLPS, CLPSL2, CMA1, CMTM5, CNTF, COA4, COMTD1, CORT, COX6A1, COX6A2, COX7A1, COX8C, CPTP, CRB3, CRCT1, CRIP1, CRP, CRYAA, CRYBB3, CRYGA, CRYGB, CRYGC, CRYGD, CSF3, CSH1, CSH2, CSHL1, CSNK2A3, CST1, CST11, CST2, CST4, CST5, CST6, CSTB, CTAGE1, CTAGE9, CTRB2, CTSG, CTXN1, CXCL1, CXCL10, CYC1, CYSLTR2, CYSRT1, CYTL1, DBX1, DCXR, DDI1, DDIT4L, DEFA1, DEFA1B, DEFA3, DEFA4, DEFA5, DEFA6, DEFB1, DEFB103A, DEFB103B, DEFB105A, DEFB105B, DEFB108B, DEFB113, DEFB115, DEFB127, DEFB128, DEFB129, DEFB131A, DEFB131B, DEFB132, DEFB134, DEFB135, DEFB136, DEFB4A, DEFB4B, DGCR6, DIO3, DKK1, DLX1, DLX2, DLX3, DLX4, DNAJC30, DOLK, DPH2, DPM2, DPM3, DPPA5, DPRX, DRAP1, DRD4, DUSP1, DUSP23, DUSP28, DYNLT4, EBLN1, EBLN2, EDDM3A, EDDM3B, EID1, EID2, EID2B, EID3, EIF1, EIF5AL1, ELANE, EMC6, EMC9, EPO, ERICH4, ERLN, ERVV-1, ESCO1, EVA1B, EXOSC4, F2RL3, FABP7, FABP9, FADD, FAM170B, FAM174C, FAM181B, FAM187B, FAM209B, FAM241B, FAM43A, FAM43B, FAM50B, FAM89B, FAM90A1, FBXW5, FCF1, FEM1A, FERD3L, FFAR1, FFAR3, FGF21, FGF22, FGF4, FGFBP1, FGFBP3, FIBIN, FITM1, FJX1, FNDC10, FNDC11, FOS, FOXB2, FOXC1, FOXC2, FOXD1, FOXD3, FOXD4, FOXD4L1, FOXD4L3, FOXE3, FOXF1, FOXF2, FOXH1, FOXI1, FOXI2, FOXK2, FOXL1, FOXQ1, FOXS1, FRAT1, FRAT2, FREY1, FRG2, FRG2B, FSCB, FSTL3, FTL, FTMT, FUOM, FUT7, FXYD1, FZD10, FZD2, FZD7, FZD9, G0S2, GABARAP, GADD45B, GADD45G, GALR2, GARIN4, GARIN6, GAST, GBX2, GCNT4, GFER, GFRA4, GGT6, GGTLC1, GGTLC2, GH1, GH2, GHSR, GJA10, GJA4, GJB2, GJB4, GJB5, GJD2, GK2, GKN1, GLTPD2, GMCL2, GNG13, GNG8, GNRH2, GP1BB, GP5, GPHA2, GPIHBP1, GPR108, GPR12, GPR148, GPR15, GPR150, GPR151, GPR152, GPR21, GPR25, GPR27, GPR31, GPR32, GPR33, GPR45, GPR52, GPR6, GPX1, GPX4, GRINA, GSC, GSC2, GSX1, GTPBP8, GTSF1L, GUCA2A, GZMB, GZMH, GZMM, H1-10, H1-7, H2AC20, H2AC21, H2AC25, H2AJ, H2AX, H2BC26, H3-4, H3-5, H3C13, H3C14, H3C15, H4C11, H4C3, H4C8, HAMP, HASPIN, HBA1, HBA2, HBB, HBD, HBG1, HBQ1, HBZ, HCAR2, HCAR3, HCFC1R1, HCRT, HCST, HDDC3, HDGFL1, HDHD3, HELT, HEMK2, HEPN1, HES1, HES3, HES4, HES5, HES6, HES7, HEY1, HGH1, HIGD2A, HILPDA, HINT2, HMGB4, HMX2, HMX3, HNRNPCL1, HNRNPCL4, HOXA4, HOXA5, HOXB1, HOXB5, HOXC4, HOXD1, HOXD12, HOXD4, HOXD9, HPDL, HRAS, HRCT1, HSPA6, HSPB1, HSPB3, HSPB6, HSPB7, HSPB9, HTR1B, HTR1F, HUS1B, ICAM4, ID1, ID3, ID4, IDH3B, IER5, IER5L, IFI27L2, IFITM1, IFITM2, IFITM3, IFITM5, IFNA1, IFNA10, IFNA13, IFNA14, IFNA16, IFNA17, IFNA2, IFNA21, IFNA4, IFNA5, IFNA6, IFNA7, IFNA8, IFNB1, IFNE, IFNK, IFNL1, IFNL2, IFNL3, IFNL4, IFNW1, IGFALS, IGFL1, IGFLR1, IL17A, IL17C, IL23A, IL36A, IL9, INAFM1, ING2, INS, INSL3, INSM1, IQCF2, IQCF5, IQCF6, IRF2BP1, IRF2BPL, IRF7, IRGC, IRX1, IRX3, IRX5, ISG15, ISYNA1, IZUMO1R, IZUMO4, JMJD8, JUND, KCNA10, KCNA5, KCNF1, KCTD11, KDM4E, KHDC1L, KHDC3L, KIF2B, KISS1R, KLF14, KLF2, KLHDC7B, KLHDC9, KLHL17, KLHL33, KLK1, KLK10, KLK11, KLK12, KLK14, KLK3, KLK4, KLK7, KLK8, KLRC4, KPLCE, KREMEN2, KRT13, KRT19, KRT31, KRT33A, KRT34, KRT35, KRT37, KRT38, KRT8, KRTAP1-1, KRTAP1-3, KRTAP1-4, KRTAP1-5, KRTAP10-1, KRTAP10-10, KRTAP10-11, KRTAP10-12, KRTAP10-2, KRTAP10-3, KRTAP10-4, KRTAP10-5, KRTAP10-6, KRTAP10-7, KRTAP10-8, KRTAP10-9, KRTAP12-1, KRTAP12-2, KRTAP12-3, KRTAP12-4, KRTAP13-1, KRTAP13-2, KRTAP13-3, KRTAP13-4, KRTAP15-1, KRTAP16-1, KRTAP17-1, KRTAP19-1, KRTAP19-2, KRTAP19-3, KRTAP19-4, KRTAP19-5, KRTAP19-6, KRTAP19-7, KRTAP19-8, KRTAP2-1, KRTAP2-2, KRTAP2-3, KRTAP2-4, KRTAP20-1, KRTAP20-2, KRTAP20-3, KRTAP21-1, KRTAP21-2, KRTAP21-3, KRTAP22-1, KRTAP22-2, KRTAP23-1, KRTAP24-1, KRTAP25-1, KRTAP26-1, KRTAP27-1, KRTAP29-1, KRTAP3-2, KRTAP3-3, KRTAP4-1, KRTAP4-11, KRTAP4-12, KRTAP4-2, KRTAP4-3, KRTAP4-4, KRTAP4-5, KRTAP4-6, KRTAP4-7, KRTAP4-8, KRTAP4-9, KRTAP5-1, KRTAP5-10, KRTAP5-2, KRTAP5-3, KRTAP5-4, KRTAP5-5, KRTAP5-6, KRTAP5-7, KRTAP5-8, KRTAP5-9, KRTAP6-1, KRTAP6-2, KRTAP6-3, KRTAP9-2, KRTAP9-3, KRTAP9-4, KRTAP9-6, KRTAP9-7, KRTAP9-8, KRTAP9-9, KTI12, LALBA, LBX1, LCE1A, LCE1B, LCE1C, LCE1D, LCE1F, LCE2A, LCE2C, LCE2D, LCE3A, LCE3B, LCE3C, LCE3D, LCE3E, LCE4A, LCE5A, LCN1, LCN9, LDHAL6B, LELP1, LENEP, LENG1, LENG9, LGALS7, LGALS7B, LHB, LILRA1, LILRA4, LILRA5, LIME1, LIN28A, LIPT2, LKAAEAR1, LMF1, LMF2, LMNTD2, LORICRIN, LRATD2, LRRC10, LRRC10B, LRRC14B, LRRC26, LRRC3, LRRC30, LTB4R2, LTC4S, LY6D, LY6H, LY6K, LY6L, LYPD2, LYPD3, LYPD8, LYSET, MAF1, MAFB, MAGEF1, MAGEL2, MAP1LC3C, MAS1, MBD3L2, MBD3L2B, MBD3L3, MBD3L4, MBD3L5, MC3R, MC4R, MC5R, MCEMP1, MCUR1, MDP1, MEA1, MED11, MESP1, METTL18, METTL26, MEX3B, MFSD6L, MICOS13, MIF, MIOX, MMP23B, MOAP1, MOCS3, MOGAT3, MOS, MOSPD3, MPHOSPH8, MRFAP1, MRFAP1L1, MRGBP, MRGPRD, MRGPRE, MRGPRG, MRGPRX4, MRPL17, MRPL27, MRPL28, MRPL36, MRPL41, MRPL51, MRPL52, MRPL54, MRPL57, MRPS12, MRPS2, MRPS24, MRPS26, MRPS34, MSC, MSGN1, MSRB1, MSX1, MT1A, MT1B, MT1E, MT1F, MT1G, MT1H, MT1HL1, MT1M, MT1X, MT2A, MT3, MT4, MTHFS, MUC17, MUC3A, MYF5, MYF6, MYL7, MYMX, MYOG, NACA2, NANOS2, NAT14, NAT8, NAXE, NCBP2AS2, NDN, NDUFA3, NDUFAF8, NDUFB10, NEU2, NEURL2, NEUROG1, NEUROG2, NEUROG3, NFKBIA, NHLRC1, NHLRC4, NICOL1, NKG7, NKX1-2, NKX2-2, NKX2-3, NKX2-4, NKX2-6, NKX2-8, NKX3-1, NKX6-2, NLRP6, NME3, NNAT, NOG, NOP10, NOP56, NPB, NPBWR2, NPFF, NPPA, NPPB, NPS, NPVF, NR2C2AP, NRARP, NRTN, NSMCE3, NT5C, NUDT16L1, NUDT18, NUDT8, NUPR1, NUPR2, NXT1, OAZ1, OBP2A, OBP2B, OCEL1, OLIG1, OLIG2, OLIG3, OMP, OR10A2, OR10A3, OR10A4, OR10A5, OR10A6, OR10A7, OR10AD1, OR10AG1, OR10G2, OR10G3, OR10G4, OR10G7, OR10G8, OR10G9, OR10H1, OR10H2, OR10H3, OR10H4, OR10H5, OR10J1, OR10J5, OR10K1, OR10K2, OR10P1, OR10Q1, OR10R2, OR10S1, OR10T2, OR10V1, OR10W1, OR10X1, OR10Z1, OR11G2, OR11H1, OR11H12, OR11H2, OR11H4, OR11H6, OR11L1, OR13C2, OR13C3, OR13C4, OR13C5, OR13C8, OR13C9, OR13D1, OR13F1, OR13G1, OR13J1, OR14A16, OR14C36, OR14I1, OR1A1, OR1A2, OR1B1, OR1C1, OR1D2, OR1D4, OR1D5, OR1E1, OR1E2, OR1F1, OR1G1, OR1I1, OR1J1, OR1J2, OR1J4, OR1L1, OR1L3, OR1L4, OR1L6, OR1L8, OR1M1, OR1N1, OR1N2, OR1Q1, OR1S1, OR1S2, OR2A1, OR2A12, OR2A14, OR2A2, OR2A25, OR2A4, OR2A42, OR2A5, OR2A7, OR2AE1, OR2AG1, OR2AG2, OR2AK2, OR2AP1, OR2AT4, OR2B11, OR2C1, OR2C3, OR2D2, OR2D3, OR2F1, OR2F2, OR2G2, OR2G3, OR2G6, OR2K2, OR2L2, OR2L3, OR2L5, OR2L8, OR2M2, OR2M3, OR2M4, OR2M5, OR2M7, OR2S2, OR2T1, OR2T10, OR2T11, OR2T12, OR2T2, OR2T27, OR2T29, OR2T3, OR2T33, OR2T34, OR2T35, OR2T4, OR2T5, OR2T6, OR2T8, OR2V1, OR2V2, OR2Y1, OR2Z1, OR3A1, OR3A2, OR3A3, OR4A15, OR4A16, OR4A47, OR4A5, OR4B1, OR4C11, OR4C12, OR4C13, OR4C15, OR4C16, OR4C3, OR4C46, OR4C6, OR4D1, OR4D10, OR4D11, OR4D2, OR4D5, OR4D6, OR4D9, OR4E2, OR4F15, OR4F16, OR4F21, OR4F29, OR4F3, OR4F5, OR4F6, OR4K1, OR4K13, OR4K14, OR4K15, OR4K17, OR4K2, OR4K5, OR4L1, OR4M1, OR4M2, OR4N4, OR4N5, OR4P4, OR4Q3, OR4S1, OR4S2, OR4X1, OR4X2, OR51A2, OR51A4, OR51A7, OR51B2, OR51B4, OR51B5, OR51B6, OR51D1, OR51F1, OR51F2, OR51G1, OR51G2, OR51I1, OR51I2, OR51L1, OR51M1, OR51Q1, OR51S1, OR51T1, OR51V1, OR52A5, OR52B2, OR52B4, OR52B6, OR52D1, OR52E2, OR52E4, OR52E6, OR52E8, OR52H1, OR52I1, OR52I2, OR52J3, OR52K1, OR52K2, OR52L1, OR52M1, OR52N1, OR52N2, OR52N4, OR52N5, OR52R1, OR52W1, OR56A1, OR56A3, OR56A4, OR56B1, OR56B4, OR5A1, OR5A2, OR5AC2, OR5AK2, OR5AN1, OR5AP2, OR5AR1, OR5AS1, OR5AU1, OR5B12, OR5B17, OR5B2, OR5B21, OR5B3, OR5C1, OR5D13, OR5D14, OR5D16, OR5D18, OR5F1, OR5H1, OR5H14, OR5H15, OR5H2, OR5H6, OR5I1, OR5J2, OR5K1, OR5K2, OR5K3, OR5K4, OR5L1, OR5L2, OR5M1, OR5M10, OR5M11, OR5M3, OR5M8, OR5M9, OR5P2, OR5P3, OR5T1, OR5T2, OR5T3, OR5W2, OR6A2, OR6B1, OR6B2, OR6B3, OR6C1, OR6C2, OR6C3, OR6C4, OR6C6, OR6C65, OR6C68, OR6C70, OR6C74, OR6C75, OR6C76, OR6F1, OR6K2, OR6K3, OR6K6, OR6M1, OR6N1, OR6N2, OR6P1, OR6Q1, OR6S1, OR6T1, OR6V1, OR6X1, OR6Y1, OR7A10, OR7A17, OR7C1, OR7C2, OR7D2, OR7D4, OR7E24, OR7G1, OR7G2, OR7G3, OR8A1, OR8B12, OR8B2, OR8B3, OR8B4, OR8B8, OR8D1, OR8D2, OR8D4, OR8G5, OR8H1, OR8H2, OR8H3, OR8I2, OR8J1, OR8J3, OR8K1, OR8K3, OR8K5, OR8U1, OR8U3, OR9A2, OR9A4, OR9G1, OR9G4, OR9I1, OR9K2, OR9Q2, ORM1, ORM2, OST4, OTOS, OVCA2, OVOL3, OXA1L, OXCT2, OXER1, OXLD1, OXT, P2RY11, PABPC3, PABPN1L, PAEP, PAPOLB, PAQR4, PATE1, PATE2, PAXX, PBOV1, PCBP1, PCDH8, PCK1, PCP2, PDHA2, PDIA2, PDX1, PET100, PET117, PEX39, PF4, PF4V1, PFN3, PGAM2, PGBD4, PGGHG, PGK2, PHKG1, PHLDA2, PHLDA3, PHOX2B, PHPT1, PI3, PIERCE1, PIGBOS1, PIGY, PIM3, PIP4P1, PLPP6, PLPPR3, PMAIP1, PNMA1, PNP, POLE3, POLR2I, POM121L12, POP5, POP7, POU3F1, POU4F3, POU5F1B, PPBP, PPDPF, PPIAL4A, PPIAL4G, PPIH, PPP1R15A, PPP1R27, PPP1R35, PPP1R3G, PPY, PRAC1, PRAMEF1, PRAMEF10, PRAMEF12, PRAMEF17, PRAMEF7, PRB3, PRB4, PRF1, PRH1, PRKACG, PRLH, PRLHR, PRM1, PRM2, PRM3, PRND, PROP1, PRPS1L1, PRR18, PRR22, PRR23B, PRR23D1, PRR23D2, PRR35, PRR9, PRSS1, PRSS33, PRTN3, PSAPL1, PSENEN, PSMB11, PSMB6, PSME1, PSMG3, PSPN, PTF1A, PTH2, PTTG2, PTX4, PUSL1, PYDC2, QRFP, RAC3, RARRES2, RASD1, RASSF7, RAX2, RBMXL2, RCVRN, REEP4, REG1A, REG1B, REG3A, REG3G, REM2, REP15, RETN, RFNG, RFPL4A, RFPL4AL1, RGS1, RGS9BP, RHBDL1, RHOB, RHOV, RILP, RIPK3, RNASE1, RNASE10, RNASE12, RNASE13, RNASE2, RNASE3, RNASE6, RNASE7, RNASE8, RNASE9, RNASEH1, RNASEK, RNF113B, RNF133, RNF148, RNF151, RNF181, RNF183, RNF186, RNF208, RNF223, RNF224, RNF225, RNF227, ROMO1, RPAP2, RPL10L, RPL13, RPL13A, RPL18, RPL18A, RPL19, RPL7A, RPLP2, RPP25L, RPRM, RPRML, RPS11, RPS12, RPS15, RPS16, RPS2, RPS21, RPS25, RPS28, RPS3A, RPUSD1, RRAGA, RRS1, RTL1, RTL6, RTP1, RTP2, RTP4, RXFP3, S100A1, S100A12, S100A14, S100A3, S100A5, S100A6, S100A7, S100A8, S100A9, S100P, S1PR4, SAP25, SAT2, SCGB1C1, SCGB1D2, SCGB3A1, SCO2, SCP2D1, SCT, SDHAF1, SDR39U1, SEMG1, SETD6, SF3B5, SFTPA1, SFTPA2, SH3BGRL3, SHE, SIGLEC14, SIX2, SLAMF9, SLC10A5, SLC16A11, SLC16A13, SLC18A3, SLC25A1, SLC25A2, SLC25A52, SLC2A4RG, SLC30A7, SLC33A2, SLC35B2, SLC35D3, SLC35G3, SLC35G4, SLC35G5, SLC35G6, SLC39A2, SLC52A3, SLC7A4, SLPI, SLURP1, SMIM1, SMIM26, SMIM30, SMPD1, SNAPC2, SNAPIN, SNRNP27, SOCS3, SOFU1, SOWAHB, SOX12, SOX14, SOX15, SOX18, SOX2, SOX21, SOX8, SP5, SPAAR, SPACA4, SPATA25, SPATA46, SPEM1, SPEM2, SPINT3, SPMIP10, SPPL2C, SPRED3, SPRR1A, SPRR1B, SPRR2A, SPRR2D, SPRR2F, SPRR2G, SPRR3, SPRR4, SPZ1, SRARP, SRP19, SRSF1, SRSF8, SRXN1, SSNA1, SST, SSTR2, SSTR4, STH, STMN3, STPG3, STUB1, SUMO4, SURF1, SURF2, SWSAP1, SYCN, SYNGR2, SYNGR3, TAAR1, TAAR5, TAAR6, TAAR8, TAAR9, TACSTD2, TAF7, TAL2, TAS1R3, TAS2R10, TAS2R13, TAS2R16, TAS2R19, TAS2R20, TAS2R3, TAS2R30, TAS2R31, TAS2R38, TAS2R39, TAS2R4, TAS2R40, TAS2R41, TAS2R42, TAS2R43, TAS2R46, TAS2R5, TAS2R50, TAS2R60, TAS2R7, TAS2R8, TAS2R9, TBCC, TCIM, TCL1A, TEDDM1, TEKTIP1, TEX44, TEX47, TEX51, TFF1, TFF2, TFF3, TGFBR3L, THAP7, THOC6, THTPA, TIGD1, TIGD2, TIGD5, TIMM10B, TIMM13, TIMM22, TIMM8B, TLCD2, TLNRD1, TMEM102, TMEM107, TMEM114, TMEM121, TMEM121B, TMEM141, TMEM147, TMEM158, TMEM160, TMEM174, TMEM176A, TMEM185B, TMEM190, TMEM203, TMEM210, TMEM215, TMEM239, TMEM250, TMEM253, TMEM256, TMEM263, TMEM278, TMEM52, TMEM74B, TMEM81, TMEM86B, TMEM88, TMEM89, TMEM95, TMSB10, TNFRSF13C, TNFRSF18, TNFRSF4, TNFRSF6B, TNFSF13, TNFSF9, TNNI2, TNNI3, TNP1, TNP2, TOMM6, TOR1AIP2, TPI1, TPRG1L, TPSAB1, TPSB2, TPSD1, TPSG1, TRAM1L1, TRAPPC1, TRAPPC5, TRIAP1, TRMT112, TSEN34, TSR3, TSSC4, TSSK2, TSSK4, TSTD1, TTC9B, TUBB4B, TUSC1, TXNDC17, TXNDC2, TYMP, U2AF1L4, UBB, UBC, UBE2C, UBL4B, UBL5, UBQLN3, UBQLNL, UCN, UFSP1, UNCX, URM1, USE1, USP17L1, USP17L10, USP17L11, USP17L12, USP17L15, USP17L17, USP17L18, USP17L19, USP17L2, USP17L20, USP17L24, USP17L25, USP17L26, USP17L27, USP17L28, USP17L29, USP17L3, USP17L30, USP17L4, USP17L5, USP17L7, USP17L8, UTF1, UTP3, UTS2R, VAMP2, VENTX, VGF, VHLL, VMO1, VN1R1, VN1R2, VN1R4, VPREB1, VPREB3, VPS37D, WFDC10A, WFDC12, WNT1, XCL2, YDJC, ZBTB14, ZBTB42, ZCCHC3, ZFP36, ZNF138, ZNF414, ZNF524, ZNF576, ZNF579, ZNF593, ZNF669, ZNF784, ZNF80, ZNHIT2, ZNRF4, ZSWIM1
Column: 41467_2020_20087_MOESM11_ESM.xlsx-Supplementary_Data_8B-Genes_withSNPs_r01_100kb
Caption: S-LDSC. We determined that the non-coding annotations retained the bulk of the overall signals (**8**)  Supplementary Dataset 8

Genes (1755): ABHD11, ABHD16B, ACKR1, ACP4, ACTA1, ACTBL2, ACTL7A, ACTL7B, ACTL9, ACTRT2, ADAD2, ADCYAP1, ADM, ADM2, ADM5, ADRA2C, ADRB1, ADRB2, AGAP2, AHSP, AJM1, AK2, ALKBH7, ALPG, ALPI, ALPP, AMH, ANKLE1, ANKRD33, ANKRD63, ANKRD9, ANP32D, ANTKMT, APCS, APEX1, APOA1, APOA2, APOA4, APOA5, APOC2, APOC3, APOE, APOF, APRT, AQP12A, AQP12B, AQP5, ARF6, ARL14, ARL16, ARL4A, ARL4C, ARL4D, ARMH2, ARMS2, ARSA, ART5, ASB6, ASCL1, ASCL2, ASCL4, ASPDH, ATOH1, ATOH7, ATP5F1D, ATP5ME, ATP5MGL, ATXN3, ATXN7L3B, AURKAIP1, AURKC, AVP, AZU1, B3GALT6, B4GAT1, BACC1, BAK1, BARX1, BGLAP, BHLHA15, BHLHA9, BHLHE23, BHLHE40, BIRC7, BLID, BLOC1S3, BLOC1S4, BORCS6, BRICD5, BSG, BST2, BTBD6, BTG1, BTG2, C10orf120, C10orf62, C10orf95, C11orf42, C11orf86, C11orf91, C12orf71, C16orf90, C17orf100, C19orf33, C19orf73, C19orf84, C1QA, C1QL2, C1QTNF12, C1QTNF8, C1orf74, C20orf141, C20orf202, C21orf140, C22orf15, C2CD4B, C2CD4C, C2CD4D, C8G, C8orf48, C8orf58, CABS1, CALHM6, CALML3, CALML5, CALML6, CAPNS2, CAPS, CAPZA3, CARD18, CARTPT, CATSPERQ, CAVIN3, CBLN3, CBR1, CBX4, CBY3, CCDC166, CCDC182, CCDC184, CCDC185, CCDC188, CCDC54, CCDC71L, CCDC78, CCDC8, CCDC85B, CCER2, CCIN, CCL1, CCL11, CCL13, CCL19, CCL2, CCL20, CCL21, CCL3, CCL3L3, CCL4, CCL4L2, CCL7, CCL8, CCN1, CCN4, CCT8L2, CD14, CD209, CD248, CD52, CD68, CD7, CDC34, CDC42EP5, CDKN1C, CDKN2AIP, CDKN2D, CDRT15, CDRT15L2, CDT1, CEBPA, CEBPB, CEBPE, CEND1, CENPB, CEP19, CER1, CETN1, CFAP126, CFAP184, CFD, CGB1, CGB2, CGB3, CGB5, CGB8, CH25H, CHCHD10, CHMP1B, CHST14, CIMAP1A, CIMAP1B, CIMAP1C, CIMAP1D, CIMIP2A, CIMIP2B, CITED2, CITED4, CKS1B, CLDN17, CLDN22, CLDN23, CLDN24, CLDN25, CLDN3, CLDN7, CLDN8, CLDN9, CLDND2, CLEC11A, CLEC14A, CLEC2D, CLEC4G, CLEC4M, CLIC3, CLPS, CMA1, CMTM5, CNTF, COA4, CORT, COX6A1, COX6A2, COX7A1, COX8C, CRB3, CRCT1, CRIP1, CRP, CRYAA, CRYBB3, CRYGA, CRYGB, CRYGC, CRYGD, CSF3, CSH1, CSH2, CSHL1, CSNK2A3, CST1, CST11, CST2, CST4, CST5, CTAGE1, CTRB2, CTSG, CTU2, CTXN1, CXCL10, CXCL16, CYBA, CYP2W1, CYSLTR2, CYSRT1, CYTL1, DBX1, DCXR, DDI1, DDI2, DDIT4L, DEFA1, DEFA1B, DEFA3, DEFA4, DEFA5, DEFA6, DEFB1, DEFB103A, DEFB103B, DEFB105A, DEFB105B, DEFB113, DEFB115, DEFB127, DEFB128, DEFB129, DEFB132, DEFB134, DEFB135, DEFB136, DEFB4A, DEFB4B, DERL3, DIO3, DLX2, DLX3, DLX4, DMRT2, DNAJC30, DPM2, DPM3, DPPA3, DPPA5, DPRX, DRD1, DRD4, DUSP1, DUSP23, DUSP28, DYNLT4, EBLN2, EDDM3A, EDDM3B, EID1, EID2, EID2B, EID3, EIF5AL1, ELANE, EMC6, EMC9, EN2, ENHO, ERICH4, ERLN, ERVV-1, ERVV-2, ESCO1, ETV2, EVA1B, EXOSC4, F2RL3, FABP7, FADD, FAM163B, FAM170B, FAM174C, FAM181B, FAM187B, FAM209B, FAM241B, FAM43A, FAM43B, FAM50B, FAM89B, FAU, FCF1, FEM1A, FERD3L, FFAR1, FFAR3, FGF21, FGF22, FGF4, FGFBP1, FIBIN, FITM1, FJX1, FNDC10, FNDC11, FNDC9, FOS, FOXB2, FOXC1, FOXC2, FOXD3, FOXD4, FOXD4L1, FOXD4L3, FOXE1, FOXE3, FOXF1, FOXF2, FOXH1, FOXI1, FOXI2, FOXK2, FOXL1, FOXQ1, FOXS1, FRAT1, FRAT2, FREY1, FRG2B, FSCB, FSTL3, FTL, FTMT, FUOM, FUT7, FXYD1, FZD10, FZD2, FZD7, FZD9, G0S2, GABARAP, GADD45B, GADD45G, GALR2, GALR3, GARIN4, GARIN6, GDF2, GFER, GFRA4, GGT6, GGTLC1, GGTLC2, GH1, GH2, GHSR, GJA10, GJA4, GJB2, GJB3, GJB4, GJB5, GJD2, GK2, GLG1, GLTPD2, GMCL2, GNG13, GNG8, GNRH2, GP1BB, GPHA2, GPIHBP1, GPR108, GPR148, GPR15, GPR150, GPR21, GPR25, GPR27, GPR31, GPR32, GPR33, GPR45, GPR52, GPR6, GPS2, GPX1, GPX4, GRINA, GSC, GSC2, GSX1, GTPBP8, GTSF1L, GUCA2A, GUCA2B, GZMB, GZMH, GZMM, H1-0, H1-10, H1-7, H2AC20, H2AC21, H2AC25, H2AX, H2BC26, H3-4, H3-5, H3C13, H3C14, H3C15, H4C11, H4C3, H4C8, HAMP, HAND1, HASPIN, HBA1, HBA2, HBB, HBD, HBG1, HBQ1, HBZ, HCAR2, HCAR3, HCFC1R1, HCRT, HCST, HDDC3, HDGFL1, HDHD3, HELT, HEMK2, HEPN1, HES1, HES3, HES4, HES5, HES6, HES7, HEY1, HIGD2A, HILPDA, HINT2, HMX2, HMX3, HNRNPCL1, HNRNPCL4, HOXA4, HOXB1, HOXB5, HOXC4, HOXC5, HOXD1, HOXD12, HOXD4, HOXD8, HOXD9, HPDL, HRAS, HRC, HRCT1, HSPA6, HSPB1, HSPB3, HSPB6, HSPB9, HTR1B, HUS1B, ICAM4, ID1, ID3, ID4, IER5, IFI27L2, IFITM1, IFITM2, IFITM3, IFITM5, IFNA1, IFNA10, IFNA13, IFNA14, IFNA16, IFNA17, IFNA2, IFNA21, IFNA4, IFNA5, IFNA6, IFNA7, IFNA8, IFNB1, IFNE, IFNK, IFNL1, IFNL2, IFNL3, IFNL4, IFNW1, IGFL1, IGFLR1, IGLL1, IL17A, IL17C, IL23A, IL31, IL36A, IL9, INAFM1, ING2, INS, INSL3, INSL5, INSM1, IQCF2, IQCF6, IRF2BP1, IRF2BPL, IRF7, IRGC, IRX1, IRX3, IRX5, ISG15, ISYNA1, IZUMO1R, IZUMO4, JAGN1, JMJD8, JUND, KCNA10, KCNA3, KCNA5, KCNF1, KCTD11, KDM4E, KHDC1L, KHDC3L, KIF2B, KISS1R, KLF10, KLF14, KLF2, KLHDC7A, KLHDC7B, KLHDC9, KLHL33, KLK1, KLK10, KLK11, KLK12, KLK14, KLK3, KLK4, KLK7, KLK8, KLK9, KLRC4, KPLCE, KREMEN2, KRT19, KRT31, KRT37, KRT38, KRT8, KRTAP1-1, KRTAP1-3, KRTAP1-4, KRTAP1-5, KRTAP10-1, KRTAP10-10, KRTAP10-11, KRTAP10-12, KRTAP10-2, KRTAP10-3, KRTAP10-4, KRTAP10-5, KRTAP10-6, KRTAP10-7, KRTAP10-8, KRTAP10-9, KRTAP12-1, KRTAP12-2, KRTAP12-3, KRTAP12-4, KRTAP13-1, KRTAP13-2, KRTAP13-3, KRTAP13-4, KRTAP15-1, KRTAP16-1, KRTAP17-1, KRTAP19-1, KRTAP19-2, KRTAP19-3, KRTAP19-4, KRTAP19-5, KRTAP19-6, KRTAP19-7, KRTAP19-8, KRTAP2-1, KRTAP2-2, KRTAP2-3, KRTAP2-4, KRTAP20-1, KRTAP20-2, KRTAP20-3, KRTAP21-1, KRTAP21-2, KRTAP21-3, KRTAP22-1, KRTAP22-2, KRTAP23-1, KRTAP24-1, KRTAP25-1, KRTAP26-1, KRTAP27-1, KRTAP29-1, KRTAP3-2, KRTAP3-3, KRTAP4-1, KRTAP4-11, KRTAP4-12, KRTAP4-2, KRTAP4-3, KRTAP4-4, KRTAP4-5, KRTAP4-6, KRTAP4-7, KRTAP4-8, KRTAP4-9, KRTAP5-1, KRTAP5-10, KRTAP5-2, KRTAP5-3, KRTAP5-4, KRTAP5-5, KRTAP5-6, KRTAP5-7, KRTAP5-8, KRTAP5-9, KRTAP6-1, KRTAP6-2, KRTAP6-3, KRTAP9-2, KRTAP9-3, KRTAP9-4, KRTAP9-6, KRTAP9-7, KRTAP9-8, KRTAP9-9, LALBA, LBX1, LCE1A, LCE1B, LCE1C, LCE1D, LCE1F, LCE2A, LCE2C, LCE2D, LCE3A, LCE3B, LCE3C, LCE3D, LCE3E, LCE4A, LCE5A, LCN1, LCN8, LCN9, LDHAL6B, LELP1, LENEP, LENG1, LENG9, LGALS14, LGALS16, LGALS7, LGALS7B, LHB, LILRA1, LILRA4, LILRA5, LIME1, LIN28A, LIN7B, LIPT2, LKAAEAR1, LMF1, LMF2, LMNTD2, LORICRIN, LRG1, LRRC10, LRRC14B, LRRC26, LRRC3, LRRC30, LRRC3C, LTB4R2, LTC4S, LY6D, LY6H, LY6L, LYPD2, LYSET, MAGEF1, MAGEL2, MAP1LC3C, MAS1, MBD3L2, MBD3L2B, MBD3L3, MBD3L4, MBD3L5, MBLAC1, MC3R, MC4R, MC5R, MCEMP1, MCUR1, MDP1, MED11, MESP1, METRN, METTL18, METTL26, MEX3B, MFSD6L, MICOS13, MIF, MIOX, MMP23B, MOAP1, MOCS3, MOS, MPHOSPH8, MRFAP1, MRFAP1L1, MRGBP, MRGPRD, MRGPRG, MRGPRX4, MRPL17, MRPL27, MRPL28, MRPL36, MRPL41, MRPL51, MRPL52, MRPL54, MRPL57, MRPS12, MRPS2, MRPS26, MRPS34, MSC, MSGN1, MSRB1, MSX1, MT1A, MT1B, MT1E, MT1F, MT1G, MT1H, MT1HL1, MT1M, MT1X, MT2A, MT3, MT4, MTFP1, MTHFS, MUC17, MUC3A, MYF5, MYF6, MYL7, MYMX, MYOD1, MYOG, NACA2, NANOS2, NAT14, NAT8, NCBP2AS2, NDN, NDUFA3, NDUFAF8, NDUFB10, NEU2, NEURL2, NEUROD6, NEUROG1, NEUROG2, NEUROG3, NFKBIA, NGB, NHLRC1, NHLRC4, NHP2, NICOL1, NKG7, NKX1-2, NKX2-3, NKX2-6, NKX2-8, NKX3-1, NKX6-2, NLRP6, NME3, NNAT, NOG, NOP10, NPB, NPBWR2, NPFF, NPPA, NPPB, NPS, NPVF, NR2C2AP, NRARP, NRTN, NSMCE3, NT5C, NUDT16L1, NUDT18, NUDT8, NUPR1, NUPR2, NXNL1, OAZ1, OBP2A, OBP2B, OCEL1, OCM, OLFML3, OLIG1, OLIG2, OLIG3, OMP, OPN1SW, OR10A2, OR10A3, OR10A4, OR10A5, OR10A6, OR10A7, OR10AD1, OR10AG1, OR10G2, OR10G3, OR10G4, OR10G7, OR10G8, OR10G9, OR10H1, OR10H2, OR10H3, OR10H4, OR10H5, OR10J1, OR10J5, OR10K1, OR10K2, OR10P1, OR10Q1, OR10R2, OR10S1, OR10T2, OR10V1, OR10W1, OR10X1, OR10Z1, OR11G2, OR11H1, OR11H12, OR11H2, OR11H4, OR11H6, OR11L1, OR13C2, OR13C3, OR13C4, OR13C5, OR13C8, OR13C9, OR13D1, OR13F1, OR13G1, OR13J1, OR14A16, OR14C36, OR14I1, OR1A1, OR1A2, OR1B1, OR1C1, OR1D2, OR1D4, OR1D5, OR1E1, OR1E2, OR1F1, OR1G1, OR1I1, OR1J1, OR1J2, OR1J4, OR1L1, OR1L3, OR1L4, OR1L6, OR1L8, OR1M1, OR1N1, OR1N2, OR1Q1, OR1S1, OR1S2, OR2A1, OR2A12, OR2A14, OR2A2, OR2A25, OR2A4, OR2A42, OR2A5, OR2A7, OR2AE1, OR2AG1, OR2AG2, OR2AK2, OR2AP1, OR2AT4, OR2B11, OR2C1, OR2C3, OR2D2, OR2D3, OR2F1, OR2F2, OR2G2, OR2G3, OR2G6, OR2K2, OR2L2, OR2L3, OR2L5, OR2L8, OR2M2, OR2M3, OR2M4, OR2M5, OR2M7, OR2S2, OR2T1, OR2T10, OR2T11, OR2T12, OR2T2, OR2T27, OR2T29, OR2T3, OR2T33, OR2T34, OR2T35, OR2T4, OR2T5, OR2T6, OR2T8, OR2V1, OR2V2, OR2Y1, OR2Z1, OR3A1, OR3A2, OR3A3, OR4A15, OR4A16, OR4A47, OR4A5, OR4B1, OR4C11, OR4C12, OR4C13, OR4C15, OR4C16, OR4C3, OR4C46, OR4C6, OR4D1, OR4D10, OR4D11, OR4D2, OR4D5, OR4D6, OR4D9, OR4E2, OR4F15, OR4F16, OR4F21, OR4F29, OR4F3, OR4F5, OR4F6, OR4K1, OR4K13, OR4K14, OR4K15, OR4K17, OR4K2, OR4K5, OR4L1, OR4M1, OR4M2, OR4N4, OR4N5, OR4P4, OR4Q3, OR4S1, OR4S2, OR4X1, OR4X2, OR51A2, OR51A4, OR51A7, OR51B2, OR51B4, OR51B5, OR51B6, OR51D1, OR51F1, OR51F2, OR51G1, OR51G2, OR51I1, OR51I2, OR51L1, OR51M1, OR51Q1, OR51S1, OR51T1, OR51V1, OR52A5, OR52B2, OR52B4, OR52B6, OR52D1, OR52E2, OR52E4, OR52E6, OR52E8, OR52H1, OR52I1, OR52I2, OR52J3, OR52K1, OR52K2, OR52L1, OR52M1, OR52N1, OR52N2, OR52N4, OR52N5, OR52R1, OR52W1, OR56A1, OR56A3, OR56A4, OR56B1, OR56B4, OR5A1, OR5A2, OR5AC2, OR5AK2, OR5AN1, OR5AP2, OR5AR1, OR5AS1, OR5AU1, OR5B12, OR5B17, OR5B2, OR5B21, OR5B3, OR5C1, OR5D13, OR5D14, OR5D16, OR5D18, OR5F1, OR5H1, OR5H14, OR5H15, OR5H2, OR5H6, OR5I1, OR5J2, OR5K1, OR5K2, OR5K3, OR5K4, OR5L1, OR5L2, OR5M1, OR5M10, OR5M11, OR5M3, OR5M8, OR5M9, OR5P2, OR5P3, OR5T1, OR5T2, OR5T3, OR5W2, OR6A2, OR6B1, OR6B2, OR6B3, OR6C1, OR6C2, OR6C3, OR6C4, OR6C6, OR6C65, OR6C68, OR6C70, OR6C74, OR6C75, OR6C76, OR6F1, OR6K2, OR6K3, OR6K6, OR6M1, OR6N1, OR6N2, OR6P1, OR6Q1, OR6S1, OR6T1, OR6V1, OR6X1, OR6Y1, OR7A10, OR7A17, OR7C1, OR7C2, OR7D2, OR7D4, OR7E24, OR7G1, OR7G2, OR7G3, OR8A1, OR8B12, OR8B2, OR8B3, OR8B4, OR8B8, OR8D1, OR8D2, OR8D4, OR8G5, OR8H1, OR8H2, OR8H3, OR8I2, OR8J1, OR8J3, OR8K1, OR8K3, OR8K5, OR8U1, OR8U3, OR9A2, OR9A4, OR9G1, OR9G4, OR9I1, OR9K2, OR9Q2, ORM1, ORM2, OSCAR, OSGEP, OTOS, OVCA2, OVOL3, OXA1L, OXCT2, OXER1, OXLD1, OXT, P2RY11, PABPC3, PABPN1L, PAEP, PAPOLB, PAQR4, PATE1, PATE2, PATE3, PAXX, PBOV1, PCBP1, PCDH8, PCK1, PCP2, PDF, PDHA2, PDIA2, PET100, PET117, PEX39, PF4, PF4V1, PFN3, PGAM2, PGBD4, PGGHG, PGK2, PHKG1, PHLDA2, PHLDA3, PHPT1, PI3, PIERCE1, PIGBOS1, PIGY, PIP4P1, PLA2G2E, PLPP6, PLPPR3, PMAIP1, PMCH, PNMA1, PNMA8A, PNP, POLE3, POLR2I, POM121L12, POP5, POP7, POU3F1, POU4F3, POU5F1B, PPBP, PPDPF, PPIAL4A, PPIAL4G, PPIH, PPP1R15A, PPP1R27, PPP1R35, PPP1R3G, PPP3R2, PPY, PRAC1, PRAMEF12, PRAMEF7, PRF1, PRKACG, PRLH, PRLHR, PRM1, PRM2, PRM3, PRND, PROP1, PRPS1L1, PRR15, PRR18, PRR22, PRR23B, PRR35, PRR9, PRSS56, PRSS57, PRTN3, PSAPL1, PSENEN, PSMB11, PSMB6, PSME1, PSMG3, PTH2, PTTG2, PTX4, PUSL1, PYDC1, PYDC2, QRFP, RAC3, RAN, RANGRF, RASD1, RASSF7, RAX2, RBMXL2, RD3L, REEP4, REG1A, REG1B, REG3A, REG3G, REM2, REP15, RETN, RFPL3, RFPL4A, RFPL4AL1, RGS9BP, RHBDL1, RHOB, RHOV, RILP, RIPK3, RNASE1, RNASE10, RNASE12, RNASE13, RNASE2, RNASE3, RNASE6, RNASE7, RNASE8, RNASE9, RNASEH1, RNASEK, RNF113B, RNF133, RNF148, RNF151, RNF181, RNF183, RNF186, RNF208, RNF223, RNF224, RNF225, RNF227, ROMO1, RPAP2, RPL10L, RPL13, RPL17, RPL18, RPL18A, RPL7A, RPLP2, RPP25L, RPRM, RPRML, RPS11, RPS12, RPS15, RPS16, RPS2, RPS21, RPS25, RPS27, RPS28, RPS3A, RPUSD1, RRAGA, RRS1, RTL1, RTL6, RTP1, RTP4, RTP5, S100A12, S100A14, S100A3, S100A6, S100A7, S100A8, S100A9, S100P, S1PR1, S1PR4, SAP25, SAT2, SBK3, SBSN, SCGB1C1, SCGB1D1, SCGB1D2, SCGB1D4, SCGB2A2, SCGB3A1, SCO2, SCP2D1, SCRN2, SCT, SDF2L1, SDHAF1, SDR39U1, SEMG1, SEMG2, SERPINA4, SERTAD3, SETD6, SF3B5, SFN, SFT2D3, SFTPA1, SFTPA2, SH3BGRL3, SHE, SIGLEC14, SIT1, SIX2, SIX3, SLAMF9, SLC10A5, SLC16A11, SLC16A13, SLC18A3, SLC25A1, SLC25A2, SLC25A52, SLC2A4RG, SLC30A7, SLC33A2, SLC35B2, SLC35D3, SLC35G3, SLC35G4, SLC35G5, SLC35G6, SLC39A2, SLC52A3, SLC7A4, SLPI, SLURP1, SMIM1, SMIM26, SMIM30, SMIM32, SMPD1, SNAPC2, SNRNP27, SOCS3, SOFU1, SOWAHB, SOX1, SOX12, SOX14, SOX15, SOX17, SOX18, SOX2, SOX21, SOX8, SP5, SP8, SPAAR, SPACA4, SPATA25, SPATA2L, SPATA46, SPDYE4, SPEF1, SPEM1, SPEM2, SPINT3, SPMIP10, SPPL2C, SPRED3, SPRR1A, SPRR1B, SPRR2A, SPRR2D, SPRR2F, SPRR2G, SPRR3, SPRR4, SPRYD4, SPZ1, SRP19, SRSF8, SRXN1, SSNA1, SST, SSTR4, STH, STMN3, STPG3, STUB1, SUMO4, SURF1, SURF2, SWSAP1, SYCN, SYNGR2, SYNGR3, TAAR1, TAAR5, TAAR6, TAAR8, TAAR9, TACSTD2, TAF7, TAL2, TAS2R10, TAS2R13, TAS2R16, TAS2R19, TAS2R20, TAS2R3, TAS2R30, TAS2R31, TAS2R38, TAS2R39, TAS2R4, TAS2R40, TAS2R41, TAS2R42, TAS2R43, TAS2R46, TAS2R5, TAS2R50, TAS2R60, TAS2R7, TAS2R8, TAS2R9, TAX1BP3, TBCC, TCF15, TCIM, TCL1A, TEDDM1, TEX44, TEX47, TFF1, TFF2, TFF3, TFPT, TGFBR3L, THAP7, THOC6, TIGD1, TIGD2, TIGD5, TIMM10B, TIMM13, TIMM22, TIMM8B, TLCD2, TLNRD1, TMEM102, TMEM107, TMEM114, TMEM121, TMEM121B, TMEM129, TMEM141, TMEM147, TMEM158, TMEM160, TMEM174, TMEM176A, TMEM185B, TMEM190, TMEM203, TMEM210, TMEM225, TMEM229A, TMEM235, TMEM238, TMEM239, TMEM250, TMEM253, TMEM256, TMEM263, TMEM278, TMEM52, TMEM74B, TMEM81, TMEM86B, TMEM88, TMEM95, TMSB10, TMUB1, TNFRSF13C, TNFRSF17, TNFRSF18, TNFRSF4, TNFRSF6B, TNFSF13, TNFSF14, TNFSF9, TNNI2, TNNI3, TNP1, TNP2, TOMM6, TOR1AIP2, TPBGL, TPI1, TPRG1L, TPSAB1, TPSB2, TPSD1, TPSG1, TRAM1L1, TRAPPC1, TRAPPC5, TRIAP1, TRIML1, TRMT112, TRMT2A, TSEN34, TSR3, TSSC4, TSSK1B, TSSK2, TSSK4, TSTD1, TUBB4B, TUSC1, TXNDC17, TXNDC2, TYMP, U2AF1L4, UBC, UBL4B, UBL5, UBQLN3, UBQLNL, UFSP1, UNCX, UQCRQ, URM1, USE1, USP17L1, USP17L10, USP17L11, USP17L12, USP17L15, USP17L17, USP17L2, USP17L24, USP17L25, USP17L26, USP17L27, USP17L28, USP17L29, USP17L3, USP17L30, USP17L4, USP17L5, USP17L7, USP17L8, UTF1, UTS2R, VAMP2, VENTX, VGF, VHLL, VMO1, VN1R1, VN1R2, VN1R4, VPREB1, VPREB3, WFDC10A, WFDC12, WFIKKN1, XCL1, XCL2, YDJC, ZCCHC3, ZFP36, ZFP36L2, ZIC2, ZMYND15, ZNF138, ZNF414, ZNF524, ZNF579, ZNF593, ZNF669, ZNF784, ZNF80, ZNHIT2, ZNRF4
Column: 41467_2020_20087_MOESM11_ESM.xlsx-Supplementary_Data_8B-Genes_withSNPs_r03_100kb
Caption: S-LDSC. We determined that the non-coding annotations retained the bulk of the overall signals (**8**)  Supplementary Dataset 8

Paper: PMC7721881 (part 6 of 81)
